Gene lists read by software from the paper's tables and supplementary files (Rummagene). Names were converted to human gene symbols, whatever the organism studied; row order is not kept.

Genes (2430): A1BG A4GALT AAGAB ABAT ABCA13 ABCA2 ABCA8 ABCB11 ABCB5 ABCC10 ABCC12 ABCC2 ABCC3 ABCC5 ABCC8 ABCG4 ABHD1 ABHD15 ABHD17C ABRACL ACAA1 ACACA ACAD11 ACAD8 ACADSB ACAN ACAP1 ACAT1 ACE ACER2 ACLY ACO2 ACOT13 ACOT8 ACOX1 ACOXL ACP3 ACSL1 ACSM2A ACSM5 ACSS2 ACTB ACTL6B ACTN4 ACTR1A ACTR3B ACTR3C ACTR6 ACVRL1 ADAM11 ADAM19 ADAM33 ADAM8 ADAMTS19 ADAMTS3 ADAMTS5 ADAMTS6 ADAMTS7 ADAMTS9 ADAMTSL1 ADAMTSL4 ADCY5 ADCY6 ADCYAP1 ADD3 ADGB ADGRD1 ADGRF1 ADH1C ADIPOR1 ADIRF ADORA2B ADPRM AFDN AFF3 AFTPH AGBL5 AGO1 AGO4 AIFM3 AIMP1 AIMP2 AIPL1 AJAP1 AKAP12 AKAP4 AKAP7 AKAP8 AKT1S1 AKT3 ALDH16A1 ALDH18A1 ALDH1A3 ALDH3A2 ALDH6A1 ALG1 ALG10B ALK ALOX12 ALOX12B ALPK2 ALX3 AMD1 AMHR2 AMPD2 AMPH AMT ANAPC10 ANAPC11 ANAPC13 ANAPC15 ANAPC2 ANAPC4 ANGPT4 ANGPTL6 ANK2 ANKFY1 ANKRD24 ANKRD37 ANKRD40 ANKRD55 ANO1 ANO3 ANP32A ANXA1 ANXA7 ANXA9 AP1AR AP3S2 APBA1 APEH APOBEC3C APTX AQP1 AR ARC ARF1 ARF6 ARFGAP3 ARFGEF3 ARFIP1 ARG2 ARHGAP11A ARHGAP17 ARHGAP23 ARHGAP27 ARHGAP35 ARHGAP36 ARHGEF11 ARID5B ARL15 ARL6IP4 ARL8B ARMC9 ARMCX1 ARNT ARPC4 ARPP19 ARSB ASB11 ASB14 ASCC1 ASH2L ASL ASNSD1 ASPH ASPHD2 ASRGL1 ASTE1 ATF5 ATG16L1 ATG7 ATP10A ATP10B ATP12A ATP2A1 ATP2A2 ATP2B1 ATP5F1A ATP5F1C ATP5MG ATP5PD ATP5PF ATP6V0A2 ATP6V1C2 ATP6V1E1 ATP9B ATRN ATRNL1 ATXN7L1 ATXN7L3 AUNIP AVIL AXL AZGP1 AZI2 AZIN1 B3GALNT2 B3GAT2 B4GALNT3 B4GALT3 BACC1 BACE1 BACH2 BAG1 BAHCC1 BANF1 BANK1 BARD1 BAZ2B BBIP1 BBOF1 BCAS2 BCCIP BCL2L11 BCL2L12 BCL7C BCR BEND4 BET1 BFSP1 BICC1 BID BIRC2 BIRC6 BLOC1S6 BMERB1 BMP4 BMPR1B BNC2 BNIP3 BOLL BORCS6 BORCS7 BPIFB1 BRAF BRD3 BRD9 BRF2 BRI3 BRICD5 BRIX1 BTBD2 BTF3 BUD31 BZW1 C10orf105 C10orf95 C11orf58 C15orf40 C17orf58 C19orf44 C19orf73 C1QBP C1QL2 C1QTNF9B C1orf115 C1orf122 C1orf56 C21orf140 C22orf23 C22orf39 C3orf18 C5orf22 C5orf24 C6orf120 C6orf52 C9orf152 CA4 CA5B CABP7 CACNA1B CACNA1C CACNA1E CACNA1F CACNA1G CACNA1I CACNA2D2 CACNA2D3 CALB2 CALCOCO2 CALD1 CALHM1 CALM1 CALM2 CALML4 CALR CAMTA2 CANX CAP1 CAPN1 CAPN12 CAPN3 CAPNS1 CARD11 CARM1 CARNMT1 CARNS1 CARS2 CASC3 CASP6 CASTOR2 CAVIN1 CBR3 CBX1 CBX5 CBX7 CBY1 CCDC117 CCDC142 CCDC152 CCDC157 CCDC171 CCDC3 CCDC6 CCDC71L CCDC73 CCDC77 CCDC78 CCDC81 CCDC88B CCDC92 CCHCR1 CCK CCNB1 CCND1 CCNF CCNH CCNI CCNK CCNL1 CCNY CCT8 CD14 CD24 CD27 CD6 CD84 CD8A CD8B CDC123 CDC37 CDC37L1 CDC42EP5 CDC42SE1 CDH1 CDH11 CDH19 CDH24 CDH26 CDK15 CDK2AP2 CDK4 CDK6 CDYL2 CEBPZ CECR2 CELA2B CELSR3 CEMP1 CENATAC CENPB CENPF CENPN CENPO CENPP CENPT CEP120 CEP131 CEP170 CEP63 CEP70 CEPT1 CERK CERT1 CETN2 CFAP126 CFAP46 CFAP61 CFAP73 CFAP90 CFAP91 CFL1 CGGBP1 CGN CHCHD2 CHCHD5 CHD4 CHD5 CHIA CHMP2A CHMP4B CHMP4C CHP1 CHRD CHRNA2 CHRNA4 CHRNE CHST6 CIB1 CIB4 CIDEB CILP2 CIMIP2A CIPC CIT CIZ1 CKLF CLCA4 CLCN4 CLDN22 CLEC10A CLEC16A CLEC18B CLK2 CLN5 CLOCK CLPP CLSTN3 CLTA CLTC CLU CMBL CMPK1 CMPK2 CMTM6 CMTR2 CNBP CNDP2 CNGA3 CNGB1 CNOT1 CNOT11 CNOT2 CNOT6L CNP CNTD1 CNTFR CNTN2 COA1 COCH COG1 COG5 COG6 COL15A1 COL16A1 COL19A1 COL25A1 COL27A1 COL3A1 COL6A2 COL6A6 COL7A1 COMMD6 COPA COPG1 COPRS COPS6 COPS8 COPZ1 COQ7 CORO1B CORO2B COX11 COX16 COX20 COX6C COX7A2L COX7C COXFA4 CP CPED1 CPNE2 CPSF4L CPT2 CR1L CRBN CRCP CREB5 CREBL2 CREM CRIPT CRISP2 CRK CRMP1 CRYBG3 CRYZ CS CSAD CSK CSMD1 CSMD3 CSNK1A1 CSNK2A3 CSPP1 CSRNP2 CTAGE6 CTAGE8 CTAGE9 CTBP2 CTCF CTDNEP1 CTNNA1 CTNNA2 CTNNA3 CTNNBL1 CTNND1 CTPS2 CTSB CTTNBP2 CTU2 CUL4B CUL9 CX3CR1 CXCR1 CYB561D2 CYB5A CYB5D1 CYBRD1 CYFIP1 CYP2B6 CYP4F11 CYP4F12 CYP4F3 CYRIA CYS1 CYSLTR1 CYTH2 CYTH4 DACT1 DAGLA DALRD3 DAP DARS1 DARS2 DAZAP2 DBNL DCAF1 DCAF11 DCAF17 DCAF4 DCBLD1 DCLK1 DCLK2 DCTN5 DDC DDHD1 DDI2 DDIT4 DDRGK1 DDTL DDX17 DDX18 DDX19A DDX19B DDX28 DDX3Y DDX5 DDX50 DDX51 DDX60 DECR1 DEDD DEK DENND1C DENND2D DENND3 DENND5A DENR DGAT1 DGKB DGKH DGKI DHH DHODH DHRS4 DHX33 DHX36 DHX37 DIAPH3 DIO2 DIPK1B DIPK2A DIPK2B DMAC2 DNAAF4 DNAH12 DNAH2 DNAH3 DNAH5 DNAH6 DNAH9 DNAJB7 DNAJC14 DNAJC19 DNAJC3 DNAJC8 DNASE1 DNM1 DNTTIP2 DOC2A DOCK2 DOK4 DOK6 DOP1A DPH5 DPM1 DPP4 DPP8 DPY30 DPYSL2 DRC1 DRP2 DSP DST DSTN DTL DTX3L DUOX2 DUSP16 DYNLT2 DYNLT3 DYSF E2F2 E2F5 ECHS1 ECI1 ECI2 EEF1A1 EEF1E1 EEF1G EEF2 EFCAB10 EFTUD2 EGFL7 EGR3 EHD4 EHHADH EIF1 EIF2A EIF2AK1 EIF2B3 EIF3A EIF3D EIF3E EIF3F EIF3I EIF3L EIF3M EIF4A2 EIF4E2 EIF4EBP2 EIF4ENIF1 EIF5 EIF5A ELF1 ELF2 ELFN2 ELL ELMO2 ELOVL5 ELP2 ELP5 EME1 EMG1 EML1 ENDOG ENGASE ENOPH1 ENPP5 ENTPD3 ENTPD4 ENTPD5 ENTPD7 ENTPD8 ENTREP2 EPB41L2 EPDR1 EPHA10 EPHB6 EPOR EPRS1 ERBB3 ERBB4 ERCC1 ERCC2 ERH ERI2 ERICH6 ERLEC1 ERMAP ERP29 ESPNL ESR1 ESRRA ESYT3 ETFDH ETFRF1 EXOC4 EXOC7 EXOC8 EXOSC6 EXOSC9 EXPH5 EXTL3 EZR FAAH FAAP20 FADS1 FADS2 FAF2 FAM107A FAM120AOS FAM131B FAM135A FAM151A FAM168B FAM217B FAM219B FAM3B FAM91A1 FAN1 FANCI FAP FASN FAT4 FAU FBLN2 FBN1 FBN3 FBXL3 FBXO15 FBXO31 FBXO43 FBXO45 FBXO7 FBXW5 FCGR1A FCHO2 FCMR FCRL5 FEM1A FEZF1 FGD5 FGD6 FGFR2 FHAD1 FHIP2A FKBP4 FLNA FLNC FLT1 FLT3 FLT4 FMN2 FMR1 FN3KRP FNBP4 FNDC1 FNDC8 FOSL2 FOXA1 FOXL1 FOXP1 FOXP3 FRAS1 FREM2 FREM3 FRMD1 FRMD3 FRMPD2 FRMPD3 FRMPD4 FSCN1 FSTL4 FSTL5 FTCD FTL FUCA1 FUZ FYTTD1 FZD3 G3BP1 G3BP2 GABARAPL2 GABRB2 GADD45G GAL3ST4 GALNT11 GALNT18 GALNT6 GALNT7 GARIN5A GARIN5B GATAD2B GATC GBA2 GCGR GCHFR GCLC GDE1 GDF11 GDF9 GDI2 GDPD5 GEN1 GFM2 GFPT2 GGA1 GGACT GGCT GGCX GH2 GHITM GJB6 GJD3 GLE1 GLG1 GLIPR1 GLMP GLO1 GLOD4 GLRX2 GLTPD2 GLYATL1 GM2A GMFB GNA12 GNAO1 GNAZ GNL3 GNPDA1 GOLGA1 GOLGA6A GOLGA8M GOLGA8O GOLIM4 GOLM1 GOLPH3 GOPC GOSR1 GOT1L1 GPHN GPN1 GPN3 GPR137 GPR26 GPR39 GPR62 GPX1 GPX4 GRAMD2A GRAMD4 GRB2 GRHL2 GRIA4 GRK3 GRSF1 GSTCD GSTM4 GTF2H1 GTF2I GTF3A GTF3C2 GTF3C6 GTPBP10 GTPBP4 GTSE1 GUCY2D GUF1 GUK1 GULP1 H1-0 H1-10 H1-2 H2AC20 H2AJ H2BC12 H3-3B H4C5 H6PD HADHB HAS3 HAUS3 HAX1 HBP1 HDAC10 HDAC8 HDHD2 HDHD5 HDLBP HEATR1 HEBP2 HECW2 HEXIM1 HGS HIBADH HIF1A HIF1AN HIF3A HIP1 HIRA HIVEP2 HK1 HLA-B HLA-C HLA-DPA1 HLA-DRB1 HLCS HMCN1 HMCN2 HMG20B HMGCS1 HMOX2 HNF1A HNRNPA1 HNRNPA2B1 HNRNPA3 HNRNPAB HNRNPD HNRNPF HNRNPK HOXA10 HOXA3 HOXD10 HPRT1 HSD17B1 HSD17B4 HSPA4 HSPA8 HSPA9 HSPD1 HSPG2 HTR7 HTRA2 HYAL2 HYLS1 IAH1 ICA1L ID4 IDE IDH1 IDH3G IDI1 IDUA IFNGR2 IFT20 IFT25 IFT38 IFT74 IGDCC3 IL12RB1 IL17RB IL1RAP IL2RB IL33 ILF2 ILK IMMP1L IMPG2 INCA1 ING3 INHBC INKA2 INPP5E INSIG1 INTS11 IQGAP2 IQSEC1 IQSEC2 IRAK2 IRF9 IRS2 ISOC1 ITGA2B ITGA3 ITGA8 ITGA9 ITGAM ITGAX ITGB4 ITGBL1 ITIH1 IVD IZUMO1 JAG1 JAK1 JAK3 JAKMIP1 JAM3 JAZF1 JCAD JMJD6 JMJD8 JPH2 JPT1 JTB JUND KALRN KANK3 KANSL1L KAT2B KAT5 KAT6A KATNB1 KBTBD4 KCNA6 KCNAB1 KCNC4 KCNH3 KCNJ10 KCNN3 KCNT1 KCP KDELR2 KDM4B KDM4D KDM5D KDM8 KDSR KHDRBS1 KHNYN KIAA0232 KIAA0513 KIAA0825 KIAA0930 KIAA1143 KIAA1958 KIF19 KIF22 KIF26B KIF5A KIF7 KIFBP KIRREL1 KIRREL2 KLF12 KLF9 KLHDC10 KLHDC3 KLHDC4 KLHL2 KLHL3 KLK14 KPNB1 KRABD5 KRAS KRT10 KRT18 KRT6B KRT77 KRT8 KRTCAP3 KXD1 KY LAMA1 LAMA2 LAMB3 LAMC1 LAMC2 LAMP1 LAMP5 LAMTOR1 LAMTOR5 LANCL2 LAP3 LARP1 LAT2 LCMT2 LCP1 LCT LDB1 LDHD LDLRAD4 LENG1 LGR6 LIMD2 LIPC LIPT2 LMAN2L LMNB2 LMTK2 LNP1 LNX1 LOXHD1 LPAR3 LPP LRATD1 LRIG1 LRP1 LRP2 LRP5 LRP6 LRPPRC LRRC15 LRRC20 LRRC24 LRRC37A LRRC4 LRRC75A LRRC8A LRTM3 LRTOMT LSM1 LSM4 LSM5 LSMEM2 LTB4R LTB4R2 LTK LURAP1L LYPD6B LYPLA1 LYRM7 LZIC M6PR MACROD2 MAGEA10 MAGED2 MAGI1 MAMDC4 MAN1B1 MAP1A MAP2K1 MAP3K1 MAP4K1 MAP4K5 MAP7D1 MAP7D3 MAPDA MAPK13 MAPK14 MAPK8 MAPK9 MARCKSL1 MASP1 MAST3 MATN2 MAX MAZ MBD2 MBNL1 MBOAT2 MCEE MCF2 MCL1 MCM3AP MCM7 MCM8 ME2 MEA1 MED13L MED29 MED31 MED4 MED8 MEFV MEGF6 MEIOB MESP2 METTL3 METTL5 METTL8 MFAP1 MFF MFSD11 MGAT4B MGST3 MICAL3 MIDEAS MIF4GD MIGA2 MINDY3 MIPEP MIPOL1 MISFA MKI67 MKLN1 MKRN1 MKRN2 MLEC MLF1 MLIP MLPH MMACHC MMADHC MMEL1 MMP15 MMP17 MMP19 MMP24OS MMP9 MMS22L MMUT MOAP1 MOBP MORC4 MORF4L2 MOSPD2 MOV10L1 MPC2 MPG MPHOSPH9 MRFAP1L1 MRM3 MROH1 MROH2B MROH5 MRPL35 MRPL43 MRPL45 MRPL48 MRPL49 MRPS10 MRPS21 MRPS25 MRPS30 MSANTD3 MSMP MSTN MTA2 MTA3 MTCH2 MTCL1 MTERF4 MTFR1L MTHFS MTIF3 MTM1 MTMR10 MTMR12 MTR MTREX MTSS2 MTUS1 MTX1 MUC12 MUC16 MUC17 MUC19 MUC2 MUC5B MUTYH MVP MXD3 MXD4 MXI1 MYBBP1A MYH11 MYH15 MYH4 MYH6 MYL12A MYL12B MYL6 MYO10 MYO19 MYO3B MYO7A MYOM1 MYORG MYRF MYT1L MZB1 MZT2B NAA20 NAA50 NADK NAGLU NALCN NAMPT NANOS1 NANS NAP1L4 NAPEPLD NAPG NARF NARS1 NAT1 NAV2 NAXD NBEAL2 NCAPH2 NCF2 NCOA4 NCOA5 NDC80 NDFIP1 NDN NDOR1 NDRG1 NDUFA1 NDUFA13 NDUFA6 NDUFB10 NDUFB8 NDUFC1 NDUFS4 NDUFS5 NECAB1 NECTIN1 NECTIN3 NEIL2 NEURL1B NFAM1 NFE2 NFE2L1 NFIX NFKB1 NGDN NHSL1 NHSL3 NIBAN1 NIBAN2 NIPA2 NIPAL3 NIPSNAP1 NISCH NIT1 NKAP NKX3-1 NLGN4X NLRP3 NLRX1 NMD3 NME4 NNAT NOC2L NOL11 NOLC1 NOMO3 NOP56 NOS1AP NOS2 NOTCH1 NOTCH3 NPR3 NPTXR NR2C2AP NR2E3 NR4A2 NRARP NRG3 NRGN NRP2 NSA2 NSF NSG1 NSUN2 NSUN5 NSUN7 NT5C1B NT5C2 NT5C3B NT5DC2 NT5E NTAN1 NTN5 NTRK2 NUCKS1 NUCLEOLIN NUDC NUDT11 NUMA1 NUP160 NUP210 NUPR1 NUTM1 NUTM2A NUTM2B NWD1 NXF3 NXN OARD1 OAZ3 OBSCN OCIAD1 ODC1 OGA OGFOD1 OGFOD2 OGG1 OLFM2 OLFML3 OPN5 ORC5 OSBPL3 OSBPL8 OST4 OTOG OTOGL OTUD5 P2RY1 PABIR2 PABIR3 PABPC1 PABPC4 PADI1 PADI4 PAFAH1B1 PAFAH1B2 PAK4 PAK6 PALS1 PAN3 PANK4 PAPLN PAPSS1 PARK7 PAX5 PAX6 PAXIP1 PBX1 PCARE PCBD1 PCBP1 PCBP2 PCCA PCDH1 PCDH15 PCDH7 PCGF3 PCID2 PCMTD2 PCNP PCNT PCSK6 PCYT1A PDCD4 PDCD6 PDCD6IP PDHB PDIA2 PDIA5 PDS5A PDXDC1 PDZK1IP1 PEA15 PEAK1 PEAR1 PEBP1 PEF1 PEG3 PEX1 PEX11A PEX14 PEX6 PFDN5 PFN2 PGAM2 PGAP3 PGK1 PGM3 PHAX PHB2 PHC3 PHEX PHF10 PHF11 PHF13 PHLDB1 PHLDB2 PHYHIPL PI4K2A PIGB PIGF PIGH PIK3C3 PIK3R5 PITPNB PJA2 PKD1L1 PKD1L2 PKD2L2 PKIA PKIB PKMYT1 PKP4 PLA2G3 PLA2G4C PLAA PLAGL1 PLB1 PLBD1 PLCB3 PLCG2 PLCH1 PLD5 PLEKHF2 PLEKHM2 PLG PLIN4 PLK4 PLOD2 PLPP5 PLPPR1 PLXNA1 PLXNA4 PMPCB PNISR PNN PNP POGLUT1 POLDIP2 POLG2 POLQ POLR2C POLR2E POLR2K POLR3H POMGNT1 POMP POMT1 POMZP3 POP5 POTEC POTEF POTEG POTEH POU2F2 POU2F3 PPA2 PPARD PPARGC1A PPARGC1B PPCS PPIB PPID PPIL1 PPM1A PPM1H PPP1CB PPP1CC PPP1R12B PPP1R16B PPP1R3B PPP1R8 PPP1R9A PPP2CA PPP2R1A PPP2R1B PPP2R3C PPP2R5D PPP3CA PPP3CB PPP3R2 PPP6C PPP6R1 PRAC2 PRAG1 PRDM15 PRDM2 PRDM8 PRDX1 PRDX6 PRELID3B PRELP PREX2 PRG4 PRICKLE1 PRKAR1A PRKAR2B PRKCA PRKCG PRKCH PRKCI PRKRA PRM2 PRMT3 PROM2 PRORP PRPF40B PRR19 PRR23A PRRT4 PRSS23 PRSS54 PRXL2A PSAT1 PSMA3 PSMA4 PSMA6 PSMB1 PSMB4 PSMB7 PSMC3IP PSMC5 PSMD1 PSMD12 PSMD2 PSMD5 PSMD8 PSME2 PSMG3 PTGDR2 PTGER3 PTGES3 PTHLH PTK2 PTK6 PTMS PTOV1 PTP4A2 PTPMT1 PTPN9 PTPRC PTPRD PTPRJ PTPRQ PTPRZ1 PTRHD1 PTS PUDP PUSL1 PYGM PYROXD1 RAB11A RAB11B RAB12 RAB41 RAB44 RAB5B RAB6A RAB6C RAB7A RAB8B RABEP1 RABGEF1 RACK1 RAD21 RAD21L1 RAD9A RAF1 RALB RAN RANBP1 RANGRF RAP1B RAPGEF3 RAPGEF5 RAPSN RARRES1 RASGEF1A RASGEF1C RASGRF2 RASGRP2 RASIP1 RASSF3 RAVER1 RAVER2 RAX2 RBAK RBBP4 RBBP6 RBBP9 RBFA RBIS RBL2 RBM12 RBM18 RBM39 RBMXL1 RBPJL RCAN3 RCBTB1 RCC1 RCC1L RELL2 REM1 RER1 RESF1 RETREG3 REXO4 RFC5 RFK RFPL1 RFX4 RFXANK RGS3 RGS5 RHNO1 RHOA RHOB RHOC RIGI RILPL1 RIMOC1 RIMS2 RIMS4 RIOX2 RLBP1 RLIM RMDN1 RMP64 RNASEH2B RNASEH2C RNF11 RNF122 RNF123 RNF130 RNF141 RNF150 RNF169 RNF17 RNF175 RNF185 RNF19A RNF212B RNF220 RNF31 RNF38 RNPEP RNPS1 RO60 ROBO2 ROS1 RP2 RPAIN RPAP1 RPAP2 RPE65 RPF1 RPGR RPL10 RPL10A RPL12 RPL13 RPL13A RPL14 RPL15 RPL17 RPL19 RPL23 RPL23A RPL24 RPL26 RPL27 RPL27A RPL29 RPL34 RPL35 RPL35A RPL36 RPL37 RPL37A RPL38 RPL39 RPL4 RPL41 RPL5 RPL6 RPL7A RPL7L1 RPL8 RPLP0 RPLP2 RPS11 RPS13 RPS14 RPS15 RPS15A RPS17 RPS2 RPS20 RPS23 RPS27A RPS28 RPS3 RPS3A RPS4X RPS4Y1 RPS6 RPS6KA3 RPS6KA6 RPS6KL1 RPS7 RPS8 RPSA RRAGC RRM1 RRP7A RSL24D1 RSPO1 RTF1 RTL8B RTL9 RTRAF RUFY2 RUFY4 RWDD2A RWDD2B RYK RYR1 RYR2 RYR3 S100A1 SACK1G SAE1 SALL1 SAMD11 SAP18 SAR1B SARAF SARM1 SASH3 SBDS SBNO2 SCAF4 SCAND1 SCML4 SCN11A SCN1A SCN2B SCN5A SCN7A SCP2 SDCBP SDHA SDHD SDK1 SDK2 SDR39U1 SEC11A SEC14L1 SEC31A SEC31B SEC61A1 SEC61A2 SEC62 SECISBP2L SEH1L SELENOH SEMA4G SEMA5B SEMA6B SEMG1 SERF2 SERINC4 SERP1 SERPINB11 SERPINB9 SERPINE1 SERPINH1 SETD4 SETD6 SEZ6L SF3A3 SF3B2 SFSWAP SGCA SGIP1 SH2D3C SH3BP4 SH3TC2 SHANK3 SHC1 SHISAL1 SHLD2 SIPA1L2 SIRAL2 SKP1 SLC12A3 SLC13A5 SLC15A4 SLC15A5 SLC16A10 SLC16A7 SLC17A6 SLC18A2 SLC1A2 SLC1A3 SLC20A2 SLC22A11 SLC22A5 SLC23A3 SLC24A4 SLC25A11 SLC25A22 SLC25A3 SLC25A34 SLC25A35 SLC25A37 SLC25A5 SLC26A5 SLC28A2 SLC2A1 SLC2A12 SLC2A4 SLC2A6 SLC30A4 SLC30A9 SLC31A2 SLC34A1 SLC34A2 SLC35F1 SLC35F2 SLC38A10 SLC38A12 SLC39A10 SLC39A13 SLC39A9 SLC3A1 SLC40A1 SLC41A3 SLC46A1 SLC4A11 SLC4A3 SLC4A8 SLC5A1 SLC5A10 SLC5A4 SLC5A8 SLC60A1 SLC6A6 SLC7A11 SLC7A6 SLC9A6 SLC9C2 SLCO1A2 SLIT3 SLPI SMAGP SMARCA4 SMARCA5 SMARCAL1 SMCO4 SMCR8 SMG9 SMIM13 SMIM14 SMIM15 SMIM5 SMIM7 SMPX SMS SNAI3 SNAP47 SNAPC5 SNF8 SNRPB SNRPD1 SNRPD2 SNRPF SNRPG SNX10 SNX17 SNX22 SNX27 SNX29 SOCS2 SOD1 SOD2 SORCS1 SORD SP1 SPAG17 SPAG7 SPAM1 SPATA21 SPATA31C2 SPATA31D1 SPATC1L SPATS2 SPCS1 SPDYA SPDYE3 SPDYE6 SPG11 SPHKAP SPINT1 SPIRE2 SPON1 SPOP SPOPL SPOUT1 SPR SPRN SPTA1 SPTBN4 SPTBN5 SPTSSA SQSTM1 SRC SRD5A1 SRD5A3 SREBF1 SREK1 SRL SRP19 SRP9 SRR SRRM4 SRRM5 SRRT SRSF1 SRSF11 SRSF2 SRSF6 SRSF7 SRSF8 SRSF9 SSB SSBP4 SSC5D SSU72 SSX2IP ST13 ST6GALNAC2 STAC STAG2 STAG3 STAMBPL1 STARD8 STAT1 STAT3 STAU1 STEAP2 STK17A STK25 STMN4 STRAP STRBP STS STUB1 STX12 STXBP5 STXBP6 SUB1 SULF2 SULT2B1 SUMO1 SUPT3H SUPT4H1 SV2B SVBP SVEP1 SWSAP1 SYCE2 SYCP2L SYMPK SYNC SYNE1 SYNE3 SYNGAP1 SYNPO2L SYT9 SYTL3 SYTL4 SZRD1 TAB2 TACC1 TACC3 TADA1 TADA2A TADA3 TAF10 TAF6L TANGO6 TAOK3 TARDBP TBC1D15 TBC1D20 TBC1D25 TBC1D5 TBC1D8B TBC1D9 TBC1D9B TBCEL TBL1Y TBX10 TBX2 TBX21 TBX3 TBXT TCEA1 TCEAL8 TCEAL9 TCF3 TCN2 TCP1 TCP11 TCTA TDRD9 TECTA TEK TEKTIP1 TENT4A TENT5A TERT TEX10 TEX15 TEX35 TFAP2A TFEB TFIP11 TGFBI TGFBR3 TGM2 TGM3 TGM4 TGOLN2 THAP3 THBS2 THUMPD1 THUMPD2 THUMPD3 THYN1 TIGD6 TIGIT TIMM10 TIMM17A TIMM17B TIMM29 TJP2 TLDC2 TM6SF1 TMA7 TMC5 TMED5 TMEM115 TMEM127 TMEM132B TMEM138 TMEM140 TMEM14B TMEM150A TMEM151B TMEM167B TMEM200B TMEM204 TMEM214 TMEM217 TMEM219 TMEM220 TMEM43 TMEM59 TMEM63A TMEM63B TMEM69 TMEM79 TMEM91 TMEM94 TMEM97 TMEM9B TMOD1 TMPRSS15 TMPRSS2 TMPRSS6 TMTC4 TNC TNFAIP1 TNFAIP2 TNFAIP3 TNFRSF10A TNFRSF10D TNFRSF19 TNFRSF1A TNK2 TNNI1 TNR TOB1 TOM1 TOM1L1 TOMM20 TOMM6 TOMM7 TOPORS TOX2 TOX4 TP53INP1 TP53TG5 TPCN2 TPI1 TPM3 TPM4 TPP1 TPT1 TRAF7 TRAFD1 TRAK1 TRAPPC13 TRAPPC14 TRAPPC4 TRDN TRH TRIM13 TRIM41 TRIM44 TRIM52 TRIM6 TRIM64B TRIOBP TRIP10 TRIP11 TRIP12 TRIP13 TRIQK TRMT10B TRMT112 TRMT13 TRPM1 TRPM2 TRPV1 TRPV3 TSC22D1 TSC22D3 TSEN54 TSKU TSLIG2 TSPAN31 TSPYL1 TSPYL6 TSR1 TSR3 TSTD1 TTC13 TTC16 TTC8 TTI2 TTLL2 TTLL5 TTYH2 TUBA4A TUBA4B TUBB4B TUBGCP4 TULP2 TULP4 TUSC1 TUT4 TUT7 TVP23A TVP23B TXLNB TXLNG TXN2 TXNDC12 TXNDC17 TXNL1 TYK2 TYMS TYRO3 TYW3 UBAC1 UBALD2 UBB UBC UBE2D3 UBE2E1 UBE2G2 UBE2J1 UBE2J2 UBE2K UBE2N UBE2Q2 UBE2QL1 UBE3C UBL3 UBL5 UBN1 UBOX5 UBP1 UCHL5 UFSP2 UGDH ULK1 UMODL1 UNC119B UNC5C UPF1 UPRT UQCC3 UQCRFS1 URI1 UROS USH1C USH2A USP14 USP25 USP3 USP35 USP45 USP51 USP53 UTP18 UTRN UTY UXT VAMP3 VAMP4 VAPB VAV3 VCAN VCF1 VDAC1 VIL1 VIM VMA22 VPS25 VPS26B VPS35 VPS4A VPS51 VSIR VWA1 VWA5B1 VWF WAC WAPL WASF1 WASF3 WASL WDFY4 WDR1 WDR41 WDR5B WDR6 WDR72 WDR75 WDR83 WDR83OS WFDC10B WIPF1 WRAP53 WSB1 WSB2 WSCD1 WTAP XAGE3 XBP1 XDH XKR6 XPO5 XPO7 XRCC3 XRCC6 XYLT2 YBEY YIPF5 YME1L1 YPEL5 YWHAB YWHAQ YWHAZ YY1 YY1AP1 ZACN ZBED4 ZBTB1 ZBTB11 ZBTB16 ZBTB20 ZBTB41 ZBTB44 ZBTB45 ZBTB49 ZC3H13 ZC3H18 ZDBF2 ZFAND5 ZFPM1 ZFY ZFYVE16 ZFYVE21 ZMAT1 ZMYM1 ZMYM4 ZNF124 ZNF132 ZNF14 ZNF142 ZNF146 ZNF165 ZNF174 ZNF181 ZNF2 ZNF224 ZNF3 ZNF318 ZNF32 ZNF324 ZNF331 ZNF335 ZNF33B ZNF350 ZNF394 ZNF407 ZNF410 ZNF428 ZNF467 ZNF496 ZNF516 ZNF532 ZNF544 ZNF550 ZNF571 ZNF575 ZNF578 ZNF584 ZNF587 ZNF587B ZNF596 ZNF606 ZNF608 ZNF611 ZNF615 ZNF627 ZNF664 ZNF665 ZNF680 ZNF697 ZNF704 ZNF707 ZNF710 ZNF717 ZNF737 ZNF761 ZNF778 ZNF813 ZNF814 ZNF83 ZNF860 ZNF883 ZNHIT3 ZSCAN21 ZSCAN25 ZSCAN32 ZSWIM6 ZYG11B ZZZ3
Column: aging-13-202971-s002.csv--Unnamed_8
Caption: RNA sequencing analysis revealed that of the 55,**2**

Paper: PMC8202879 (part 2 of 3)
